Source: Rummagene, which extracts columns of genes from supplementary tables. Genes are given as human symbols even where the study used another organism, and not in the table's order.

Genes (1239): A3GALT2, AAAS, ABCA1, ABCC8, ABCD1, ABCD3, ABCG4, ABHD17A, ABL1, ABLIM3, ACAT1, ACE2, ACER2, ACLY, ACOX1, ACSL1, ACSM1, ACSM2A, ACSM2B, ACVR1B, ACVRL1, ADAM12, ADAM17, ADAM23, ADAMTS13, ADCY3, ADCY6, ADCYAP1R1, ADD1, ADGRG3, ADH4, ADIPOQ, ADIPOR1, ADIPOR2, ADRA1A, ADRA2A, ADRA2C, ADRB2, AFG2A, AGAP2, AGPAT5, AGTR2, AHI1, AHSG, AIF1, AIM2, AKIRIN2, AKT1, AKT2, ALAS2, ALDH1A2, ALDOB, ALOX15, ALS2CL, AMER1, AMFR, AMH, ANAPC11, ANAPC15, ANAPC2, ANKRD1, ANKRD17, ANO1, ANXA1, ANXA8, AOC2, AP1AR, AP2M1, AP2S1, AP4E1, APBB1, APLN, APOA4, APOBEC1, APOBEC3F, APOE, APOH, APP, APPL2, AR, ARF6, ARG1, ARG2, ARHGEF18, ARHGEF40, ARHGEF7, ARL13B, ARL6IP1, ARL8A, ARRB1, ASCL1, ASNS, ATAD5, ATE1, ATG16L1, ATG3, ATG4B, ATM, ATP1A2, ATP1B1, ATP1B3, ATP2B3, ATP2B4, ATP4A, ATP6V0B, ATP6V0D2, ATP6V0E2, ATP6V1G2, ATR, ATRN, ATRX, AVPR1A, AXL, B3GALT4, BACE1, BANP, BAX, BBS7, BCL6, BECN1, BEND3, BIN1, BLOC1S4, BMP10, BMP4, BMP7, BMPR1A, BMPR1B, BMPR2, BNIP2, BNIP3, BORA, BRINP1, BTG2, C10orf90, C1QL2, C1QTNF3, C9orf72, CACNA1C, CACNA1I, CACNB2, CACNG4, CACNG5, CACUL1, CALCA, CALM1, CALM2, CALM3, CALY, CAMK2A, CAMK2D, CAMKK2, CANX, CARD10, CARM1, CASP2, CASP9, CATSPER1, CAV1, CAV3, CAVIN4, CBLN2, CC2D2A, CCBE1, CCDC88B, CCL2, CCL22, CCL5, CCL7, CCN1, CCNA2, CCNB2, CCNC, CCNI, CCR2, CCR7, CCT2, CCT3, CCT5, CD1A, CD226, CD28, CD3E, CD40, CD83, CD86, CDC25B, CDC42, CDC42BPA, CDC42EP5, CDIP1, CDK16, CDK5R1, CDK5RAP2, CDK5RAP3, CDKL3, CDON, CELA2A, CELF5, CEP97, CFAP157, CHADL, CHD5, CHD7, CHEK2, CHI3L1, CHMP2A, CHMP2B, CHRM2, CHRNA4, CHRNA5, CHRNA7, CHRNB2, CHST11, CHSY1, CHTOP, CIB1, CLASP2, CLCA2, CLEC12A, CLEC16A, CLTC, CNGA3, CNOT11, CNOT7, CNOT9, COL1A1, COL3A1, COL8A1, COL8A2, COQ2, CORO1A, CORO7, COX5B, COX6A2, COX7A2L, COXFA4, CPAP, CPLX4, CPS1, CPSF3, CRB2, CREM, CRH, CRHR1, CRKL, CRMP1, CRY1, CRYAB, CSGALNACT1, CSK, CSMD1, CSNK1G2, CSPG4, CTBP1, CTF1, CTNNA2, CTNNB1, CTNNBIP1, CTSB, CTSG, CTSH, CTSL, CTSV, CUL3, CUL4A, CUL4B, CX3CR1, CXADR, CXCR1, CYBA, CYFIP2, CYLD, CYP1A1, CYP27A1, CYP27B1, CYP2E1, CYP51A1, CYRIB, CYSLTR1, DAB2IP, DAG1, DAGLA, DAO, DAPK1, DAPK2, DAPK3, DCTD, DCTN2, DCTPP1, DCUN1D3, DCX, DCXR, DDX1, DDX39B, DDX42, DDX60, DEFB123, DEGS2, DES, DGAT2, DGUOK, DHFR, DHPS, DHRS7C, DHX9, DIAPH1, DIO3, DIS3L2, DKK3, DKKL1, DLG1, DLGAP5, DLL1, DLX1, DMPK, DMRT1, DMRT3, DMRTC2, DNA2, DNAAF1, DNAI2, DNAJC30, DNM1, DNM2, DNM3, DPT, DPYSL3, DRAXIN, DRD1, DRD2, DRD4, DROSHA, DTL, DUSP2, DUSP5, DUSP6, DUSP7, DYNAP, DYNC2I1, DYNC2LI1, DYNLL1, DYRK3, E2F1, ECT2, EDC4, EDEM2, EDN2, EFNA4, EGFR, EGLN1, EGR1, EIF2B5, EIF3C, EIF3M, ELANE, ELL3, ELN, EMP2, ENO1, ENPP1, ENSA, ENTR1, ENY2, EPGN, EPHA2, EPHA4, EPO, EPRS1, EPS8, ERBB2, ERBB3, ERCC6, ERCC8, ERFE, ERRFI1, ESR1, ETS2, EXD1, EXOG, EXOSC4, EYA2, EZH2, F2RL1, FABP5, FADS1, FARS2, FASLG, FBN1, FBP1, FBXO21, FBXO22, FBXO5, FCF1, FCGR2B, FDFT1, FES, FGF1, FGF10, FGF18, FGF3, FGFR2, FGFR3, FGG, FGL2, FHOD1, FITM2, FKBP1B, FLG, FLT1, FLT3, FMN1, FOS, FOXA2, FOXA3, FOXC1, FOXD1, FOXF2, FOXJ1, FOXN3, FOXN4, FOXO1, FOXO3, FOXP3, FPR1, FPR2, FRAS1, FRS2, FYN, FZD10, FZR1, GAB2, GABRA2, GABRA5, GAD1, GADD45B, GADD45G, GALNT2, GAR1, GART, GAS2, GATA2, GATA3, GATA6, GATAD1, GCG, GCNT1, GCNT7, GDF7, GDNF, GFPT2, GHRHR, GJA8, GJB3, GLI1, GLMN, GLS2, GMFB, GNAI1, GNAO1, GNAQ, GNAS, GNRH1, GOLPH3, GPATCH3, GPER1, GPM6B, GPR21, GPR4, GPR88, GPRIN1, GREM1, GRHL3, GRIN2B, GRN, GSK3B, GSN, GSTM5, GSTO1, GSTP1, GTF2H3, GTF2H5, GTSF1, H1-7, H1-8, H2BC11, H3C12, H4C13, H4C14, HACE1, HADHA, HAND1, HAND2, HAUS6, HBZ, HCK, HCLS1, HDAC1, HEPH, HES1, HES5, HEXB, HEYL, HGF, HGSNAT, HIF1A, HLA-DPB1, HLA-DRA, HMGB1, HMGB2, HNRNPAB, HNRNPU, HOXA11, HOXC8, HOXD3, HPCA, HRAS, HRG, HSD3B2, HSP90AB1, HSPA1B, HSPB2, HSPH1, HTR1B, HTR2B, HTT, HUS1, HYCC2, ID1, ID2, IFIT1, IFITM1, IFNG, IFNL1, IFNL3, IFT27, IGF2, IKBKB, IKBKG, IL12A, IL12RB1, IL13, IL17A, IL17D, IL18, IL1B, IL22RA2, IL27, IL33, IL34, IL4, IL6R, IL7, IL7R, ILK, IMPDH1, INPP5K, INS, INSIG1, INSL4, IPO9, IRAK1, IRAK3, IRF1, IRGM, IRS2, IRX1, IRX2, IRX3, ISG15, ISG20, ISL1, ITGA1, ITGA7, ITGB2, ITGB3, IWS1, JAG1, JAK1, JAK2, JPH1, JUN, KALRN, KANK1, KARS1, KCNA5, KCNAB1, KCNB1, KCND2, KCNE2, KCNH1, KCNJ2, KCNK3, KDM3A, KDM4C, KDM6B, KHDRBS1, KHK, KIF14, KIF16B, KIF2C, KIF4A, KIT, KL, KLF15, KLF4, KLHL21, KLHL9, KLK8, KPNA2, KRABD2, KRAS, KRTAP12-2, L1CAM, LAMB2, LAMP1, LAMTOR4, LCMT2, LEF1, LEMD3, LFNG, LGALS9, LGMN, LHCGR, LHX2, LHX5, LIAS, LIF, LIMK1, LIMS2, LIN7C, LMF1, LMX1A, LOXL3, LPAR1, LRAT, LRCH1, LRIT3, LRP4, LRRC55, LRRC8A, LRRK2, LTA, LTF, LUZP1, LY96, MACF1, MAFA, MAG, MAGI3, MALT1, MAN2B1, MAP10, MAP2K1, MAP2K3, MAP3K5, MAP4K1, MAP4K2, MAP4K4, MAPK13, MAPK14, MAPK3, MAPK8IP1, MARCO, MBD3L4, MC3R, MCCC2, MECP2, MED1, MEGF8, MERTK, MET, METTL21C, MFAP2, MFF, MGST1, MIEN1, MIS18BP1, MKS1, MME, MMP14, MMP2, MMP21, MMP7, MOAP1, MORC2, MRGPRD, MRGPRX2, MRPL9, MRPS12, MRRF, MS4A1, MSC, MSH6, MSTN, MSX1, MT-CYB, MT-ND3, MT3, MTBP, MTCH1, MTM1, MTOR, MTPN, MUC1, MUC13, MUC7, MYH11, MYH6, MYH9, MYL2, MYL3, MYOCD, MYOD1, MYOM1, MYOM2, MYOM3, NABP2, NAIF1, NBL1, NCALD, NCAPH, NCR1, NDRG1, NDST1, NDUFA9, NDUFAF5, NDUFS6, NECTIN2, NEFL, NEK2, NELFE, NEU1, NF1, NFAT5, NFATC2, NFATC3, NFATC4, NFIB, NFKB1, NFKBIA, NGF, NHERF1, NIPBL, NIPSNAP2, NKX1-1, NLGN2, NLGN3, NLGN4X, NLRP2, NLRP3, NLRP6, NME1, NME5, NMU, NOCT, NOG, NOP53, NOS2, NPM1, NPSR1, NR0B2, NR2E1, NR2F6, NR4A1, NR4A2, NRCAM, NRP1, NSF, NSFL1C, NSG1, NSMCE2, NSMCE3, NTSR1, NUMB, NUP107, NUP133, OASL, OCRL, OPN1MW, OPRK1, OR14C36, OR52J3, OR56B4, OR6B1, OR6B3, OSR1, OTOG, P2RX2, P2RX4, P2RY1, PAM16, PANK4, PAPOLB, PARK7, PARP1, PARP10, PARP9, PASK, PAX2, PAX3, PC, PCDH11X, PCDHGB1, PCGF2, PCID2, PCSK9, PDCD4, PDCL, PDE4B, PDGFRB, PDX1, PDXDC1, PELI1, PEX13, PF4, PFKL, PFN2, PHAX, PHB2, PHF19, PHIP, PHLDB2, PIGQ, PIH1D1, PIK3AP1, PIK3C2B, PIK3CG, PIK3R1, PISD, PKD2, PKN1, PKN2, PKP1, PLA2G12A, PLA2G3, PLA2G4C, PLAT, PLCB1, PLCG2, PLK1, PLK2, PLK3, PLSCR3, PLXNA1, PLXND1, PMAIP1, PML, PMP22, POLE4, POLR2C, POLR2D, POLR3G, POR, PP2D1, PPARA, PPARGC1A, PPFIA1, PPFIA3, PPM1B, PPM1D, PPP1CB, PPP1R3B, PPP2R1B, PPP2R5B, PPP3CA, PRDM12, PRDM7, PRDM9, PRDX1, PRIM1, PRKAA1, PRKCA, PRKCB, PRKDC, PRL, PRNP, PROM2, PROX1, PRX, PSEN1, PSMA2, PSMA5, PSMA7, PSMB11, PSMB6, PSMB8, PSMB9, PSMC3, PSMC4, PSMD13, PSMD4, PSMD5, PSMF1, PTEN, PTGES, PTGS2, PTH, PTK2, PTK2B, PTK6, PTPN3, PTPN6, PTPN9, PTPRC, PTPRO, PTPRZ1, PTX3, PXDN, PYCARD, PYDC2, PYGO2, QRSL1, RAB11A, RAB12, RAB3GAP1, RAB7A, RAB7B, RABEP1, RAC1, RAD21L1, RAD9B, RAG1, RAN, RAPGEF1, RAPGEF2, RARB, RARRES2, RASGRF1, RBM15, RBM42, RBMY1J, RC3H2, REG3G, RELA, RERE, RFPL1, RFX3, RGS14, RGS4, RHOA, RHOB, RIC1, RICTOR, RIMS4, RINL, RIPK2, RIPK3, RLBP1, RMP64, RNASE7, RNF38, RNF6, ROCK1, ROCK2, ROS1, RPA3, RPL17, RPL30, RPL38, RPL7A, RPLP1, RPLP2, RPS10, RPS15, RPS19, RPS27, RPS7, RPSA, RRAGA, RRAGD, RRP1B, RRS1, RSL1D1, RTF1, RTP5, RTRAF, RUFY1, S100A1, S100A10, SAA1, SAG, SALL4, SAMTOR, SAV1, SCARB1, SCARB2, SCN1A, SCN3B, SCRIB, SDCCAG8, SDHAF2, SDK1, SEC13, SEC22B, SELP, SEMA4D, SENP1, SERPINA12, SERPINB4, SERPINF2, SESN2, SETD2, SETD4, SETMAR, SETX, SF1, SFRP1, SGF29, SGSM2, SH2B1, SH3BP4, SH3BP5, SH3RF2, SHANK3, SHC1, SHISA5, SHOX2, SIK1, SIN3A, SIRPA, SIRT3, SKI, SKP2, SLC1A2, SLC1A4, SLC24A5, SLC25A11, SLC25A21, SLC25A24, SLC25A33, SLC26A4, SLC26A9, SLC27A2, SLC27A4, SLC2A14, SLC2A3, SLC31A2, SLC32A1, SLC38A10, SLC39A8, SLC44A4, SLC4A1, SLC6A1, SLC6A9, SLC7A1, SLC7A11, SLC8A1, SLC9A3, SLIT1, SLIT2, SLIT3, SLITRK4, SMAD1, SMAD3, SMAD4, SMARCA4, SMC1B, SMC5, SMG6, SMPD2, SMURF2, SNAI1, SNAP25, SNAP29, SNCG, SNRNP200, SOCS3, SOD1, SOX1, SOX11, SOX14, SOX8, SOX9, SPIN1, SPINK5, SPTAN1, SRD5A1, SRF, SRGAP2, SRI, SRSF12, SSH1, SSH2, SSTR2, STAMBP, STAP1, STAR, STAT3, STAT5B, STAT6, STC1, STIMATE, STING1, STK11, STK3, STK38, STK39, STN1, STON1, STRA6, STRBP, STT3B, STX11, SULF2, SULT1A1, SUMO1, SUN3, SWSAP1, SYT1, SYT12, SYT17, SYT4, SYT7, SYVN1, TAB2, TACR2, TARBP2, TARM1, TARS3, TBC1D10C, TBC1D20, TBC1D21, TBR1, TBX20, TCEA1, TCP1, TDG, TFDP2, TFIP11, TG, TGFB1, TGFBR1, TGFBR2, TGFBR3, TH, THOC5, THPO, THY1, TIA1, TIGAR, TIPE3, TIRAP, TKFC, TLN1, TLN2, TM7SF3, TMBIM1, TMED10, TMED2, TMEM102, TMEM175, TMEM208, TMEM67, TMOD1, TMPRSS6, TMSB15A, TMSB4X, TNF, TNFSF13, TNFSF4, TNKS, TOMM40L, TOPAZ1, TOR1A, TP53, TP53INP1, TP73, TPGS1, TPH1, TPI1, TPR, TRAF2, TRAPPC3, TRIM16, TRIM6, TRIP13, TRMO, TRMT1, TRPC5, TRPV5, TRPV6, TSLP, TSPAN12, TTBK1, TTBK2, TWF2, TXK, TXN, UBASH3B, UBE2V1, UBQLN1, UBXN10, UCN, UGDH, UGT8, ULK4, UQCRB, USE1, USO1, USP14, USP18, USP30, USP6, USP8, UVRAG, VAV1, VAX1, VEGFA, VEGFB, VIL1, VLDLR, VNN1, VTN, WAPL, WAS, WASF3, WEE2, WHRN, WIPF1, WIPI2, WNT1, WNT11, WNT3A, WNT5A, WNT7B, WRAP73, XCL1, XCL2, YME1L1, ZBTB1, ZBTB7B, ZC3H12A, ZFP36L1, ZFYVE1, ZNF385A, ZNF501, ZP4, ZSCAN4
Column: bt-30-1-98-supple2.xlsx-GO_BP-Unnamed_87

Genes (1228): ABCB1, ABCD1, ABCG5, ABHD17A, ABHD2, ACHE, ACTN2, ACTN3, ACVR1C, ACVR2A, ACVR2B, ADA2, ADAM15, ADAM17, ADAM2, ADAMTS1, ADAMTS16, ADCY2, ADCY3, ADCY4, ADCYAP1, ADD2, ADH5, ADIPOQ, ADRA2A, ADRB2, AGER, AGFG1, AGT, AHI1, AK5, AKR1C3, AKT1, AKT2, ALAD, ALKBH4, ALOX12, ALOX15B, ALX1, AMOT, ANAPC16, ANGPTL3, ANK2, ANKRD13D, ANKRD17, ANKRD2, ANP32B, ANXA2, AOPEP, AP1S3, AP2B1, AP2S1, AP3B1, APBB2, APOA1, APOA2, APOB, APOBR, APOC1, APOD, APOE, APP, AQP1, AR, ARF1, ARF4, ARG1, ARHGAP21, ARHGEF19, ARHGEF2, ARHGEF7, ARNT, ASAP1, ASB2, ASNS, ASPM, ASS1, ATE1, ATG12, ATG5, ATIC, ATM, ATP2B4, ATP4B, ATP6V0A1, ATP6V1C2, ATP6V1G2, ATP8B1, ATXN7, AUTS2, B3GALT2, B3GNT4, B4GAT1, B9D1, BABAM1, BAD, BAIAP2L2, BARHL2, BCL11A, BCL2, BECN1, BEND3, BGLAP, BMAL1, BMP1, BMP4, BMP7, BMP8A, BMPR1A, BMPR2, BMX, BPNT2, BSG, BTBD18, BTLA, C1QTNF12, C2CD4B, CACNA1D, CACNA1H, CACNA2D1, CACNG4, CADM4, CALB1, CALM1, CALM3, CAMK2D, CAPN2, CAPZA1, CARD16, CARD8, CARMIL1, CASP3, CATSPER1, CATSPER2, CAV1, CAV2, CBFA2T3, CBL, CBY1, CCDC39, CCL19, CCL21, CCL23, CCL3, CCL8, CCN2, CCN3, CCNB1, CCND2, CCR10, CCR2, CCR9, CCT3, CD1B, CD200, CD22, CD27, CD300LF, CD4, CD40LG, CD46, CD47, CD55, CD74, CD83, CD9, CDC14B, CDC42, CDC50A, CDC6, CDC73, CDCA5, CDH20, CDH26, CDKL3, CEACAM1, CEACAM5, CEBPA, CELA1, CELF1, CELF4, CENPQ, CENPS, CER1, CFAP54, CFHR4, CGREF1, CHEK2, CHML, CHMP4B, CHMP7, CHODL, CHRM4, CHRNA3, CHRNA5, CHRNA7, CHRNB2, CHST7, CIB1, CIDEA, CIPC, CLASP1, CLC, CLDN18, CLEC16A, CLIP3, CLN3, CLTC, CLU, CMKLR1, CNEP1R1, CNIH2, CNOT6L, CNOT7, CNR1, CNTD1, COL13A1, COL1A1, COL1A2, COL4A1, COL8A2, COPS5, COX18, COX5A, COX6B1, CPEB4, CPLANE1, CPNE9, CPSF3, CPSF6, CPTP, CRB2, CREB3L2, CRHR1, CRK, CRLS1, CRP, CRYAB, CSF1, CSF3, CSMD3, CSNK1D, CSNK2A1, CSPG5, CTBP2, CTCF, CTF1, CTNNA1, CTNNBIP1, CTPS1, CTSK, CTSZ, CTTN, CUL4A, CUL4B, CXCL17, CXCR2, CXXC5, CYBA, CYBB, CYFIP1, CYLD, CYP26B1, CYP26C1, CYP27B1, CYP2F1, CYP4V2, DAB2, DAB2IP, DAPK3, DBH, DCANP1, DCC, DCDC2, DCLK2, DCST1, DCTN1, DDAH1, DDR1, DDX1, DDX11, DDX25, DDX5, DECR1, DEFA1B, DEFB124, DENND1B, DENR, DGAT2, DGKQ, DHRS3, DHRS7C, DHX9, DICER1, DIO2, DKC1, DKK3, DKK4, DLG1, DLG3, DLG4, DLL1, DLX2, DMRT2, DMTN, DNAAF1, DNAJA1, DNAJC18, DNAJC3, DNM2, DNMT3A, DOCK11, DOK1, DPY30, DRC1, DRD1, DRD2, DRD3, DSCC1, DUOXA2, DUSP10, DUSP18, DUSP19, DUSP3, DUSP6, DUSP8, DVL1, DYNLL1, DYRK2, E2F1, E2F8, EDA2R, EDAR, EDN1, EDN3, EEF2K, EFNA1, EFNB2, EGFR, EGR1, EHMT1, EIF2AK2, EIF3D, EIF4EBP1, EIF4G1, ELF3, ELK1, ELMOD2, ELOVL4, ELOVL6, EMILIN1, EN1, ENDOG, ENO2, EPB41L5, EPHA2, EPHA7, EPHB1, EPO, EPS15, EPX, ERAL1, ERBB4, ERLIN2, ERN2, ERO1A, ESR1, ETS1, ETV2, ETV5, EVI2B, EXOC4, EXOC6, EXOC7, EXOSC5, EXOSC6, EXOSC9, EYA3, EYS, EZH2, EZR, F2RL1, FADD, FAF1, FAM107A, FAM89B, FANCA, FASN, FBXL3, FBXO45, FBXO5, FBXW7, FBXW8, FCER1G, FCGR2A, FDPS, FDX1, FER, FEZF2, FFAR1, FGD6, FGF13, FGF2, FGF22, FGF8, FGFR1, FGFR4, FHDC1, FHL2, FIGNL1, FKBP1A, FKBP4, FKBP8, FLNA, FLNB, FLT3, FLT3LG, FLT4, FOLR2, FOSB, FOXA1, FOXB1, FOXC1, FOXJ1, FOXO1, FOXO3, FOXQ1, FPR2, FRMD7, FSCN1, FSHR, FSTL1, FXN, FZD10, FZD6, FZD9, G6PD, GABRA3, GAD2, GALNT3, GALR1, GAS6, GATA3, GBA1, GBX1, GCGR, GCKR, GDNF, GEM, GEN1, GFPT1, GHRHR, GHSR, GLRX2, GLUL, GML, GNA13, GNAI2, GNMT, GNPTAB, GOLGA4, GOSR1, GOT1, GPAM, GPC1, GPC4, GPER1, GPLD1, GPR15, GPR157, GPR17, GPR18, GPR37L1, GPR62, GPR65, GPSM2, GPX1, GRHL2, GRIN1, GRK2, GRXCR1, GSC, GSN, GSTP1, GSTT1, GTF2H1, GTF2H4, GTF3A, GZMB, H1-5, H2AX, H3C10, H4C14, HADH, HADHB, HAND2, HAS2, HAUS8, HAVCR2, HCLS1, HDAC1, HDAC10, HES1, HES5, HEYL, HGS, HIGD1A, HJURP, HJV, HLA-DRB1, HLA-E, HLA-F, HMGA2, HMGCR, HMOX1, HMX2, HNF4A, HNRNPA1, HOPX, HOXC9, HOXD13, HPN, HS6ST1, HSF1, HSP90AA1, HSPA8, HSPA9, HSPB7, HTR1B, HTR2A, HTRA3, HUS1, HYAL1, HYKK, ICA1L, ICE2, ICMT, ID1, IDE, IDH1, IDO1, IFIH1, IFIT2, IFIT3, IFITM1, IFNK, IFNL1, IFT54, IFT57, IFT80, IGF2BP1, IGFBPL1, IGL, IHH, IKZF3, IKZF4, IL12A, IL12B, IL13, IL20RA, IL20RB, IL4, IL6ST, IL7, IMPA1, IMPDH2, INAVA, ING2, ING3, INHA, INPP5D, INS, INSR, IPO11, IRF4, IRS1, IRX1, ISL1, ITGA2, ITGA8, ITGA9, ITGAL, ITGAV, ITGB3, JAG2, JMJD6, JPH2, JUN, JUP, KANK1, KARS1, KAT5, KCNA1, KCNA2, KCNB1, KCND3, KCNIP2, KCNK2, KCNK4, KCNMA1, KCNN2, KCNU1, KDM3A, KDM4D, KDR, KIF14, KIF18B, KIF20B, KIF2C, KIF5B, KIR2DL4, KLB, KLF4, KLHL3, KLK7, KLRK1, KMO, KMT2A, KNL1, KPNA3, KRAS, KRT6A, KRTAP12-1, L1CAM, LAMA2, LAMB2, LAMTOR2, LCMT1, LCP1, LDB1, LDHA, LDLR, LDLRAD3, LEF1, LEFTY1, LEP, LGMN, LIF, LIG4, LILRA2, LILRB1, LILRB4, LLGL2, LMAN1, LPAR3, LPIN1, LRP6, LRRC10, LRRC14, LRRC38, LRRK2, LSM5, LYN, LYST, LZTS1, LZTS3, MAEL, MAGED2, MAGEF1, MANBA, MAP2K2, MAP2K6, MAP2K7, MAP3K2, MAP9, MAPDA, MAPK1, MAPK11, MAPK14, MAPK8IP3, MARK3, MASP2, MATN2, MBD3L3, MC4R, MCTP1, MDFIC, MECP2, MECR, MEF2C, MEFV, MESP1, MET, METTL25B, METTL3, MEX3D, MGARP, MGST2, MLLT11, MLXIPL, MME, MMP14, MMP24, MMP3, MMS19, MPP2, MRGPRE, MRPL1, MRPL12, MRPL17, MRPL33, MSH6, MSL1, MT-ND4, MTCL2, MTFMT, MTHFD2L, MTLN, MTOR, MTSS2, MUC1, MUL1, MYB, MYH10, MYH15, MYH7, MYL2, MYL3, MYL5, MYOCD, NAA40, NACC2, NANP, NBDY, NCKAP1L, NCOA1, NCS1, NDE1, NDUFA12, NDUFA5, NDUFS8, NEDD4, NEIL1, NEK2, NELFE, NEO1, NEU2, NEURL1, NEUROG1, NEXMIF, NF1, NFE2L1, NFE2L2, NFKB1, NFKBIA, NFKBID, NFKBIE, NGF, NGFR, NIBAN2, NKX2-5, NLGN2, NLGN3, NLRP3, NLRP7, NMNAT2, NOC2L, NOD2, NOG, NOP53, NOS1, NOS2, NOS3, NOX1, NPLOC4, NPRL3, NPTN, NPY, NR4A2, NR4A3, NRG3, NRP2, NSD2, NSFL1C, NSL1, NT5C, NTRK3, NUBPL, NUMA1, NXNL2, OAS3, OAZ1, OGDH, OPA1, OPHN1, OPN1LW, OPRM1, OR1D2, OR2F2, OR2T34, OR51L1, OR56B4, OSBPL8, OTOP1, OTUB1, OXA1L, OXSR1, P2RY12, PABIR1, PABPN1, PAK1IP1, PALM, PAM, PAQR3, PARD3, PARD3B, PARP11, PARP14, PCBP4, PCDHGA11, PCDHGA3, PCGF2, PCID2, PCK1, PDCD4, PDE3A, PDE4D, PDGFB, PDGFC, PDIA3, PDK3, PDS5A, PDSS2, PDX1, PEBP1, PERP, PEX2, PF4V1, PFN1, PFN2, PFN3, PGAM5, PHAF1, PHEX, PHOX2A, PHYH, PICALM, PIF1, PIGZ, PIK3C2G, PIK3CA, PIK3R1, PIK3R2, PIK3R6, PINK1, PITPNM1, PKD1, PKD2, PKDCC, PKIG, PLA2G1B, PLA2G6, PLAC8, PLAU, PLCD1, PLCE1, PLCG1, PLEK, PLK3, PLS1, PLSCR4, PLXNA2, PLXND1, PMAIP1, PML, PNLIPRP2, PNP, PNPLA8, POGLUT2, POLDIP2, POLR2D, POLR2E, POLR3C, POLR3K, POMC, PPARA, PPARG, PPARGC1A, PPIL2, PPM1F, PPP1CA, PPP1R3D, PPP2R1A, PPP2R5C, PPP3CA, PPT1, PRDM16, PRIM2, PRKAA1, PRKAG1, PRKAG2, PRKCA, PRKCB, PRKCE, PRKCZ, PRKD2, PRKDC, PRKN, PRLR, PRMT7, PRNP, PROM2, PROX1, PRPF6, PRR5, PRXL2B, PSEN2, PSMA3, PSMA6, PSMA8, PSMB1, PSMB10, PSMB7, PSMB9, PSMC1, PSMC4, PSMC5, PSMD5, PSMD7, PSME1, PTBP2, PTGER1, PTGR1, PTK2, PTK2B, PTPN11, PTPN22, PTPN23, PTPN3, PTPRC, PVR, PYCARD, PYDC2, QRFP, RAB10, RAB11FIP2, RAB18, RAB27A, RAB30, RAB32, RAB35, RAB3A, RAB7A, RACK1, RAD51C, RANGRF, RARA, RBBP4, RBL2, RBM10, RBM24, RBM26, RBMXL3, RBPMS2, RDH11, RECQL5, RELA, RELN, REST, RETREG3, RFFL, RFK, RGCC, RGN, RGS2, RHEB, RHOA, RIMS4, RIPK1, RLF, RNF7, ROCK1, ROCK2, ROMO1, ROPN1B, ROR2, RORA, RPA4, RPL11, RPL18, RPL39, RPL8, RPLP2, RPS11, RPS15A, RPS27A, RPS6KB1, RRAGC, RRP8, RXFP2, RXRA, S100A14, S100A9, SAA2, SAFB, SALL1, SALL4, SARM1, SCGB1A1, SCIMP, SCN1B, SDC4, SEC23A, SEC61A1, SELP, SEMA3E, SEMA5B, SEMA7A, SERPINB3, SERPINB9, SERPINE2, SESN1, SET, SFN, SFRP2, SGMS2, SH3BP4, SH3PXD2B, SHANK3, SHH, SHISA6, SHLD2, SHPK, SIRT4, SKIL, SLC12A1, SLC12A6, SLC13A3, SLC1A3, SLC24A1, SLC24A2, SLC24A4, SLC25A12, SLC25A19, SLC26A7, SLC27A3, SLC29A1, SLC2A4, SLC30A5, SLC36A1, SLC38A11, SLC43A2, SLC4A1, SLC51B, SLC6A4, SLC7A2, SLC9A5, SLC9B2, SMAD1, SMAD3, SMAP1, SMARCB1, SMPDL3B, SNAP25, SNCA, SNX3, SOAT2, SOCS1, SOCS4, SOCS5, SOCS7, SOD1, SOD2, SOX9, SPIN4, SPINK5, SPTB, SQSTM1, SRD5A1, SRGAP2, SRSF9, SSTR3, STAR, STATH, STC1, STEAP3, STIL, STING1, STK3, STK4, STOX1, STX10, STX7, SULF2, SUN2, SUPT5H, SWAP70, SYBU, SYCE1, SYCP3, SYNGAP1, SYNPO2L, SYT11, SYT12, SYT4, SYT5, TAF3, TAF4, TAL1, TAOK3, TAPT1, TBC1D20, TBC1D30, TBK1, TBX20, TBXA2R, TCTN1, TESC, TEX14, TF, TGFA, TGFB1, TGFB2, TGFBR2, TGFBR3, TGIF2, THBS1, THEM4, THEM5, THUMPD1, TIAM1, TIRAP, TLK2, TLL2, TLR1, TLR2, TLR9, TMBIM6, TMEM100, TMEM132D, TMEM144, TMEM14C, TMEM178A, TMEM67, TMIGD2, TMSB4X, TNF, TNFRSF14, TNFRSF4, TNFSF11, TOMM22, TOX, TP53, TP53BP2, TP73, TPCN2, TPR, TRAK1, TREM2, TREX1, TRH, TRIM24, TRIM32, TRIM5, TRIM9, TRMT13, TRMT6, TRPC1, TRPC4AP, TRPV1, TRPV4, TRPV5, TSC1, TSPAN15, TSPO, TUBG2, TUBGCP2, TUG1, TWF2, TWIST2, TXN, TXNIP, U2AF2, UACA, UBE2C, UBE2M, UBQLN2, UBR3, UNC79, UPP2, UQCRC1, USP50, USP53, VAMP2, VAMP7, VAMP8, VANGL2, VAX1, VEGFA, VIL1, VMA22, VPS18, VPS4A, VRK2, VSIG4, VWA2, WASF3, WASL, WDR11, WDR43, WDTC1, WIPI1, WNK3, WNT1, WNT10B, WNT2B, WNT3A, WNT4, WNT5A, WNT6, WNT8A, WRNIP1, XRCC5, YBX3, YWHAB, ZBTB1, ZBTB17, ZBTB7A, ZBTB7B, ZC3H8, ZFP36L1, ZFPM1, ZFYVE27, ZHX3, ZNF274, ZNF385A, ZNF639, ZNF746
Column: bt-30-1-98-supple2.xlsx-GO_BP-Unnamed_88

Genes (1226): AASDHPPT, ABAT, ABCA12, ABCA3, ABCG1, ABCG8, ABHD5, ABL1, ABRAXAS1, ABT1, ACAA1, ACAT1, ACE, ACE2, ACHE, ACSM2A, ACSS1, ACTC1, ACVR2B, ADAM15, ADAM9, ADAMTS1, ADAMTS5, ADARB1, ADGRG6, ADH5, ADIRF, ADNP, ADORA1, ADRA1A, ADRA2B, ADRB2, AGAP2, AGTR1, AGTR2, AHSA1, AICDA, AIDA, AIFM1, AK9, AKAP13, AKAP5, AKAP6, AKIRIN1, AKR1B1, AKR1C3, AKR1C4, AKT1, AKT2, ALDH1A2, ALKAL1, ALKAL2, ALKBH1, ANAPC5, ANGPT1, ANKLE1, ANKRD1, ANKRD13A, ANKRD28, ANKRD53, ANXA1, ANXA3, AP2A2, AP3B1, AP3B2, AP3S1, APC, APOBEC3G, APOC3, APOD, APOE, APP, ARC, ARF1, ARF6, ARG1, ARG2, ARHGAP4, ARHGAP42, ARHGAP6, ARHGEF16, ARL13B, ARNT, ARPC5L, AS3MT, ASB17, ASCL1, ASPA, ATF4, ATG2B, ATP10A, ATP1A1, ATP5F1A, ATP6AP1, ATP6V0A1, ATP6V0B, ATP6V0D2, ATRX, AURKB, AXIN2, AZI2, B2M, B3GALT1, B3GAT3, B3GNT2, B4GALNT1, B4GALT6, BACE1, BAD, BAG3, BAIAP3, BAK1, BAMBI, BANK1, BAX, BBC3, BCL2, BCL2L1, BCL3, BCL6, BCL9L, BDNF, BECN1, BHLHE40, BHLHE41, BID, BIRC2, BLM, BMP10, BMP2, BMP6, BMP7, BMPER, BMPR1A, BNIP3, BOK, BRCA1, C10orf71, C1QTNF1, C21orf91, CACNA1G, CACNA2D1, CACNB2, CALM1, CALM2, CALY, CAMK2A, CAMK2B, CAMK2D, CAMKK2, CAMSAP1, CAMSAP3, CAPN2, CAPZA2, CARD8, CASC3, CASP1, CASQ1, CASR, CATSPER2, CAV3, CBARP, CCAR2, CCDC62, CCDC88B, CCL21, CCL24, CCL25, CCL3L1, CCN1, CCN2, CCNB1, CCR2, CCR7, CD1C, CD200, CD200R1, CD27, CD28, CD34, CD36, CD38, CD4, CD46, CD55, CD80, CDC14A, CDC20, CDC23, CDC25B, CDC42SE1, CDH19, CDK5R1, CDK5R2, CDK5RAP2, CEACAM20, CEACAM8, CELSR1, CEMIP, CEMIP2, CEP120, CEP41, CEP63, CFL1, CFP, CGRRF1, CHD7, CHD8, CHFR, CHMP2A, CHMP2B, CHMP4B, CHN1, CHPF, CHRM5, CHRNA3, CHRNA7, CHRNB2, CHTOP, CHUK, CIRBP, CLASP1, CLEC2A, CLK2, CLN3, CLPTM1, CLTC, CLU, CMKLR1, CNGB1, CNIH3, CNKSR3, CNMD, CNOT6, CNOT6L, CNR1, CNTN4, COBL, COCH, COL19A1, COL1A1, COL1A2, COL3A1, COL4A2, COL4A3, COL5A2, COL9A1, COMT, COQ9, COX6C, CPLANE1, CPLANE2, CPT1C, CREB3, CRIPTO, CRKL, CRLF3, CRTAM, CRX, CRY2, CRYBA1, CSF1, CSF1R, CSNK1D, CSNK1E, CSNK2A2, CTC1, CTCF, CTNNA1, CTNNA2, CTNNB1, CTNNBIP1, CTSC, CTSL, CTSS, CTSZ, CUL4A, CUL7, CUL9, CUX1, CXCL12, CXCL6, CXCR6, CYB5R3, CYBA, CYFIP1, CYGB, CYP1A1, CYP26B1, CYP2J2, CYP4F2, DAAM2, DAB1, DAB2IP, DACH1, DAG1, DAGLA, DAO, DARS1, DBH, DBN1, DBNL, DCTN5, DDB1, DDT, DDX1, DEFA1, DEFB104A, DEFB114, DEFB125, DFFB, DGAT2, DGKQ, DHRSX, DHX8, DIABLO, DKC1, DKK3, DLG2, DLG4, DLG5, DLL1, DLL4, DLX5, DMD, DMRTC2, DMTN, DNA2, DNAJA3, DNAJB12, DNM2, DNM3, DNMT3B, DOCK1, DONSON, DPYSL2, DRAXIN, DRD2, DRD3, DSCC1, DSPP, DUOX1, DUSP1, DUSP22, DUSP4, DUSP7, DUSP9, DVL2, DYNLT2B, E2F2, E2F8, ECSCR, ECT2, EDA2R, EDN3, EDNRA, EFNA5, EGF, EGLN1, EGR3, EHD1, EHD3, EHHADH, EID2, EIF2AK4, EIF3F, EIF4EBP2, EIF4G1, ELFN1, ELOVL3, ELP3, EMD, ENO3, ENPP7, EP300, EPB41L5, EPHA1, EPHX2, ERBB2, ERCC1, EREG, ERO1A, ESPL1, ESRP1, ESRRB, ETFDH, EXOSC6, EXOSC9, EXT1, EZH1, EZH2, F2, F2R, F2RL1, FA2H, FAF1, FAM107A, FAM111A, FANCD2, FASLG, FAT4, FBH1, FBXL3, FBXO2, FBXO31, FBXO4, FBXW7, FCER1G, FCGR2B, FCN3, FDX1, FECH, FES, FFAR4, FGF10, FGF12, FGF14, FGF9, FGFR2, FGR, FHOD3, FIBIN, FIP1L1, FITM2, FJX1, FKBP1A, FKBP1B, FKBP8, FKRP, FLCN, FLOT2, FLVCR1, FMR1, FN1, FOLR3, FOXC1, FOXE3, FOXL1, FOXO3, FOXO4, FOXP1, FOXP3, FPR3, FRS2, FSCN3, FTCD, FUZ, FXN, FYN, FZD3, FZD5, FZD9, G3BP2, GABBR1, GABRA4, GALNT1, GALNT15, GATA1, GATA2, GBA1, GBF1, GBX2, GCDH, GCH1, GCK, GCKR, GCLC, GDF2, GDF3, GJB2, GJB5, GJC2, GLMN, GNAL, GNB3, GOLGA2, GOLGA7, GOLGA8A, GPD1L, GPI, GPR17, GPR18, GPR35, GPR55, GPRC5B, GPS1, GPSM2, GPX1, GREM1, GREM2, GRIN1, GRIN2A, GRK3, GRM5, GSN, GSPT2, GSTT1, GSTZ1, GTF2H2, GTF2H2C, H2BC12, H3C15, H3C2, H4C15, H4C16, HADH, HAND1, HAO1, HAS2, HAUS4, HAUS6, HCFC1, HCST, HDAC1, HDAC10, HDGFL3, HES1, HFE, HIBADH, HINT1, HIP1R, HLA-DOA, HLA-DRB3, HLA-G, HMGB1, HNF4A, HNRNPA1, HNRNPL, HNRNPU, HOXC11, HP1BP3, HPS4, HRAS, HSD17B3, HSF1, HSP90AB1, HSPA9, HSPB6, HSPD1, HTATIP2, HTR2A, HTR2B, HYAL1, HYAL3, IARS2, ID2, IDE, IDH1, IDH2, IDNK, IDO2, IFIT1, IFNA1, IFNA2, IFRD1, IFT172, IGLL1, IGSF11, IKBKB, IKZF5, IL11, IL12A, IL12B, IL12RB1, IL13RA2, IL17RA, IL18R1, IL1B, IL1R2, IL20RB, IL23R, IL33, IL36RN, IL6, ILDR1, IMMP2L, IMPA2, IMPG1, INA, INHBA, INSIG1, INSIG2, INSL3, INSRR, INTU, IPO7, IRAK3, ISG15, ITGA10, ITGA2, ITGA3, ITGA6, ITGAV, ITGB2, ITGB3, ITGB5, ITK, ITPR1, JAG1, JAK2, JPH1, JTB, JUN, JUP, KANSL2, KASH5, KAT2A, KAT7, KAZN, KCNB1, KCNC2, KCND2, KCNE1, KCNE2, KCNQ1, KCTD7, KDM3A, KDR, KEL, KHDRBS1, KHDRBS2, KHSRP, KIAA1217, KIF5B, KLF13, KLF4, KLHL10, KLK4, KLRK1, KMT2C, KPNA4, KRTAP10-10, KRTAP13-4, LAMA5, LAMB2, LAMTOR1, LAMTOR5, LBP, LCMT1, LEO1, LEP, LFNG, LGR4, LHX2, LIF, LILRA2, LILRB4, LLGL1, LOXL3, LPAR1, LPIN1, LRP6, LRRTM1, LSM14A, M1AP, MAGOH, MALRD1, MALT1, MAOB, MAP1B, MAP2K3, MAP2K4, MAP3K3, MAP3K7, MAP6D1, MAPK1, MAPK14, MAPK3, MARK2, MAZ, MBD5, MBIP, MC3R, MC5R, MCOLN1, MDN1, MEF2C, METTL3, MFN2, MGAT4D, MGST3, MIEF1, MITD1, MLST8, MMP14, MMP9, MPO, MPP1, MRGPRF, MRPL44, MRPS12, MSGN1, MSH6, MT-CYB, MT-ND4L, MTFR1, MTMR1, MTRF1, MUC1, MUC17, MVP, MYB, MYBBP1A, MYC, MYH11, MYH8, MYL4, MYL6B, MYLK3, MYO15A, MYOZ2, NAA80, NAP1L2, NAPA, NBR1, NCAPD3, NCAPH2, NCKAP1L, NCOA4, NDUFA6, NDUFV2, NEB, NECTIN2, NECTIN3, NEK6, NETO2, NEURL1, NF1, NF2, NFAM1, NFAT5, NFE2L1, NFE2L2, NFKBID, NFKBIL1, NHP2, NIPBL, NKX3-1, NKX6-1, NLGN1, NLGN3, NLGN4Y, NLN, NLRP3, NME1, NOC2L, NODAL, NOP53, NOS3, NOTCH1, NPHP3, NPRL2, NPSR1, NR2F6, NR4A1, NRARP, NRP1, NSD2, NSMCE3, NSUN3, NTAN1, NTRK2, NTRK3, NUDT18, NUMA1, NUP107, NUP133, NUP210, NUP37, NUP54, OASL, OAZ2, ODAD1, OGT, OLA1, OPA1, OPHN1, OPRD1, OPRK1, OR13C5, OR1Q1, OR2T10, OR51A7, OR8U1, OSBPL3, OSBPL9, OSGEP, OSR2, OVGP1, OXCT1, OXT, P2RX1, P2RX7, PAFAH1B1, PAH, PAK1, PAK5, PARK7, PARP1, PAXIP1, PBRM1, PBX1, PCDH15, PCDHGA10, PCK2, PCNA, PDCD10, PDE6A, PDGFRB, PDHA1, PDLIM4, PDPK1, PDPN, PEF1, PFN1, PFN2, PGLYRP2, PGM2, PHACTR4, PHAX, PHLDB2, PICK1, PIGM, PIK3C2A, PIK3C3, PIK3IP1, PIM2, PITPNM3, PKLR, PLA2G10, PLA2G2E, PLAUR, PLCB1, PLCB2, PLCG2, PLCL1, PLCL2, PLD1, PLPP4, PLPP7, PLS3, PLXNB1, PNPLA2, PNPT1, POLN, POLR2E, POLR2F, POLR2G, PON1, POU4F2, PPARG, PPIL2, PPM1E, PPM1F, PPP1CB, PPP1R12B, PPP1R16B, PPP1R9A, PPP2R1B, PPP2R5D, PPP3CB, PPP3CC, PPP4C, PRDM1, PRDM14, PRICKLE1, PRIMPOL, PRKACA, PRKAG2, PRKCA, PRKCG, PRKCH, PRKCZ, PRKDC, PRMT6, PROX1, PSAP, PSMA4, PSMA7, PSMB10, PSMB2, PSMB8, PSMC1, PSMC2, PSMC5, PSMC6, PSMD6, PSMD7, PSMD8, PSME2, PSME3IP1, PSME4, PSMG2, PTAFR, PTCH1, PTGER3, PTGER4, PTGS2, PTK2, PTK2B, PTMA, PTPN12, PTPN22, PTPN23, PYDC2, RAB11A, RAB11B, RAB31, RAB35, RAB3A, RAB5A, RABIF, RAC1, RACGAP1, RAN, RANBP6, RAPGEF2, RARB, RBBP7, RBM25, RBM47, RBM4B, RBP4, RCVRN, RDH10, RDH12, RFFL, RGS4, RHEB, RHOA, RHOG, RHOJ, RHOQ, RHOV, RILPL2, RIOK2, RIPK3, RIPPLY1, RNASEH1, RNF112, RNF113A, RNF113B, RNF139, RNF20, RNF207, RNLS, RORA, RORB, RORC, RPAP2, RPGRIP1, RPL18A, RPL3, RPL9, RPS12, RPS14, RPS16, RPS19, RPS2, RPS28, RPS3, RTN4, RTN4RL1, RTRAF, RUFY3, RUVBL2, RYBP, RYR2, SAA4, SALL1, SAMD4B, SASH1, SASH3, SATB2, SAXO6, SCG2, SCIN, SCN2A, SCN5A, SCP2, SDC3, SDCBP, SDCCAG8, SDK1, SEC22B, SEC31B, SELENOK, SELENOP, SELENOS, SELENOT, SELENOW, SELPLG, SEMA5B, SERINC3, SERPIND1, SERPINE2, SETMAR, SFMBT1, SFN, SFRP1, SH3GLB1, SH3PXD2B, SH3RF3, SHANK3, SHH, SHISA6, SHTN1, SIRPA, SIRT1, SIX1, SKOR2, SKP2, SLA2, SLAMF8, SLC11A1, SLC12A2, SLC16A14, SLC1A1, SLC1A4, SLC24A5, SLC25A12, SLC25A3, SLC26A5, SLC26A8, SLC27A2, SLC2A5, SLC2A6, SLC30A7, SLC31A1, SLC35C1, SLC36A3, SLC38A9, SLC39A12, SLC39A4, SLC51B, SLC5A12, SLC8A1, SLC9A1, SLC9A7, SLC9B2, SLCO4A1, SLIT3, SLITRK1, SLITRK6, SMAD1, SMAD5, SMCP, SMCR8, SMO, SNAI1, SNAI2, SNAP23, SNCA, SNX1, SNX19, SOAT1, SOCS3, SOCS4, SOX11, SP1, SPACA7, SPAST, SPI1, SPIN1, SPINK9, SPPL3, SPRED1, SPTBN1, SRF, SRSF1, SSTR4, STK39, STK4, STK40, STOM, STOML2, STXBP4, SULF1, SULF2, SULT1B1, SUMO1, SUSD2, SVBP, SWI5, SYCE3, SYK, SYNE2, SYT10, SYT9, SYTL2, TACC1, TAF1L, TAFA3, TAPT1, TARBP2, TARDBP, TARS3, TASOR, TBC1D23, TBCK, TBX3, TCAF2, TCTA, TECRL, TEFM, TEK, TENM3, TENT2, TENT4A, TET1, TEX14, TFAP2A, TFPT, TFR2, TGFB1, TH, THBS1, THBS2, THOC2, TICAM2, TIGIT, TINAG, TIRAP, TLR2, TLR3, TLR4, TMC1, TMEM259, TMSB15B, TNC, TNF, TNFRSF11A, TNFRSF12A, TNFRSF18, TNFRSF4, TNFSF13B, TNFSF4, TNMD, TNNI3K, TNR, TP53INP1, TP73, TPT1, TRAF2, TRAM1, TREM2, TRIM2, TRIM59, TRIM6, TRIM71, TRPC3, TRPC5, TRPM4, TRPV1, TRPV2, TSPAN13, TSPO, TTC19, TTL, TTR, TUBB, TUBGCP4, TUSC2, TWIST1, TXN, TXN2, TYMP, UBB, UBQLN1, UBQLNL, UBR5, UCHL1, UCN, UGGT1, UNC13B, UQCRC1, UQCRC2, URI1, USP17L2, USP19, UTP18, VAMP8, VASN, VAX1, VNN1, VPS36, VPS37B, VPS4A, VWC2, WAS, WDPCP, WDR19, WDR5B, WEE2, WIPF2, WNK1, WNK4, WNT1, WNT2, WNT3, WNT3A, WNT4, WNT5A, WNT7A, WNT7B, WNT8B, WNT9B, WRAP73, WRN, WWP2, XCR1, XPO1, YTHDF2, YWHAE, ZBP1, ZBTB1, ZDHHC21, ZEB2, ZFAND2A, ZIC1, ZNF462, ZNF622, ZNF639, ZNF683, ZP3, ZSWIM7
Column: bt-30-1-98-supple2.xlsx-GO_BP-Unnamed_89

Paper: PMC8724844 (part 45 of 138)
